Paper: PMC9232344
Gene lists read by software from the paper's tables and supplementary files (Rummagene). Names were converted to human gene symbols, whatever the organism studied; row order is not kept.

Column: 6239829.f1.docx-0-Genes
Caption: Supplementary Table 1: the primer sequences for qRT-PCR  Click here for additional data file
Genes (8): AKT1, ALB, GAPDH, INS, JUN, MAPK3, PPARG, TNF
